Paper: PMC3893183
Source: Rummagene, which extracts columns of genes from supplementary tables. Genes are given as human symbols even where the study used another organism, and not in the table's order.

Column: pone.0085198.s003.doc-0-Gene_ID
Caption: 18 genes were shown to be over-expressed in RCC and monoDC (Figure 4 and **Table S2**)  Genes over-expressed by RCC and monoDC as compared to fibroblasts and keratinocytes. Gene expression levels were measured on beadchip arrays and are expressed as mean fluorescence intensity. By using a cut off value of 10-fold, genes over-expressed by both RCC and monoDC as compared to fibroblasts (FB1 and FB2) and keratinocytes (KC1 and KC2) were selected.(DOC)  Click here for additional data file
Genes (17): SEMA4D, TBXAS1, PLAAT4, UCP2, COXFA4L3, PLAAT3, KYNU, SPP1, MARCKSL1, BATF3, SRGN, CD70, ALDH1A1, DOCK2, ITGAX, SLC15A3, BIRC3

Column: pone.0085198.s002.doc-0-Gene_ID
Caption: (Applied Biosystems). Allele specific primers and probes were selected according to the manufacturer's instructions (**Table S1**)  MiHA disparities between donor and patient. The MiHA status of donor and patient was determined by performing DNA SNP genotyping using KASPar and Taqman assays.(DOC)  Click here for additional data file
Genes (13): ERAP1, GEMIN4, TYMP, APOBEC3B, MTHFD1, PDCD11, BCAT2, EBI3, SP110, P2RX5, CENPM, ARHGDIB, MR1
